Paper: PMC12857595
Gene lists read by software from the paper's tables and supplementary files (Rummagene). Names were converted to human gene symbols, whatever the organism studied; row order is not kept.

Column: CNCR-132-e70283-s001.docx-0-Gene
Genes (18): TP53 RAD51D BRIP1 RAD51C CHEK2 NTHL1 MSH2 BRCA1 HOXB13 PALB2 ATM MUTYH FANCM APC PMS2 CDKN2A POT1 BRCA2
